Gene lists read by software from the paper's tables and supplementary files (Rummagene). Names were converted to human gene symbols, whatever the organism studied; row order is not kept.

Genes (9): KRAS MAP2K7 BAK1 GAPDH BID MAP1LC3B BRAF BAX ATG5
Column: fphar-16-1635449.nxml-TABLE_1-Gene_name

Genes (8): ATG5 MAPK3 BCL2 KRAS HDAC1 EGFR CASP1 TP53
Column: fphar-16-1635449.nxml-TABLE_2-Associated_protein

Genes (98): MELK EZH2 SLC2A3 STS NPY5R TOP1 TOP2B CYP19A1 PRKCD PAK4 CHUK TACR1 FKBP1A CXCR2 AKT3 F11 ADORA2B PCK1 KRAS FKBP5 WEE1 CTSD BTK MAPK10 PDE5A BCL2 CHEK2 PIK3CA CDK6 BCHE CRHR1 BRAF BID CXCR1 MAPK3 IKBKB GCGR ADRB2 THRB BAK1 SLC2A1 BAD PTPN1 MAP1LC3B PRKCB DRD2 PDK1 BAX MAPK14 ATG12 KDM1A HSP90B1 HSP90AB1 KHK MAPK12 MAPK8 CDK4 PTGES ULK1 HDAC1 MCL1 CCKBR P2RX7 GZMB MAPK1 PARP1 ATG5 CDK9 CACNA1B FKBP4 EGFR EGLN1 TRPV1 FDPS TOP2A AKT2 ABCB11 MTOR TRAP1 CASP1 CYP3A4 ABCC1 ALOX5 CNOT7 KLKB1 ATG13 GLO1 SERPINE1 TP53 DPP4 CALCA GRM2 ADCYAP1R1 GSK3B AKT1 BCL2L1 MAPK9 PRKCE
Column: Supplementaryfile2.xlsx-Soto_targets-Common_name

Paper: PMC12314289
